Paper: PMC1891305
Gene lists read by software from the paper's tables and supplementary files (Rummagene). Names were converted to human gene symbols, whatever the organism studied; row order is not kept.

Column: 1744-9081-3-24.nxml--Gene_name
Caption: Most of the 30 or so genes in the Xp22.3 critical region (Table **4**)  RefSeq genes in critical regionPLCXD1GTPBP6PPP2R3BSHOXCRLF2CSF2RAIL3RASLC25A6CXYorf2ASMTLP2RY8DXYS155EASMTDHRSXZBED1CD99XGGYG2ARSDARSEARSHARSFMXRA5PRKXNLGN4XVCX3AHDHD1ASTSVCXPNPLA4VCX2
Genes (30): SHOX, NLGN4X, VCX, ZBED1, ASMTL, PNPLA4, ARSF, ARSH, VCX2, MXRA5, PPP2R3B, AKAP17A, PUDP, CRLF2, ARSD, ARSL, DHRSX, CD99, XG, IL3RA, GTPBP6, PLCXD1, SLC25A6, CSF2RA, VCX3A, P2RY8, STS, ASMT, GYG2, PRKX
